Paper: PMC3299995
Gene lists read by software from the paper's tables and supplementary files (Rummagene). Names were converted to human gene symbols, whatever the organism studied; row order is not kept.

Column: supp_gkr1042_nar-01884-n-2011-File009.pdf-0-Disease_associated_Gene_GAD
Caption: Supplementary Data
Genes (38): AKAP13, ALK, ARHGEF12, ASIC2, ATM, BARD1, CACNA1C, CALD1, CDH1, COL18A1, CTNNA3, DAPK1, DGKH, DISC1, ERBB4, EXOC4, FHIT, FTO, GHR, GRIK2, GRIN2A, LIG1, NOS1, NRCAM, NRG1, NRG3, PACRG, PARP4, PCSK2, PDE4D, PLXNA2, POU6F2, PRKCB, PRKN, RUNX1, SLC8A1, SLIT3, XYLT1
